Paper: PMC3275753
Gene lists read by software from the paper's tables and supplementary files (Rummagene). Names were converted to human gene symbols, whatever the organism studied; row order is not kept.

Column: main.nxml--Gene
Caption: in brain tissue of individuals with psychiatric illness, compared to that from healthy controls (**Table 4**)  Studies which have found levels of transcripts encoding DISC1-interacting proteins to be significantly altered in RNA from individuals with major mental illness compared to healthy controlsFEZ1NDE1Bipolar disorderMajor depressionNDEL1PAFAH1B1PDE4BTNIKMatigian et al. (2007)
Genes (6): FEZ1 NDE1 PDE4B PAFAH1B1 NDEL1 TNIK
